Paper: PMC10362595
Gene lists read by software from the paper's tables and supplementary files (Rummagene). Names were converted to human gene symbols, whatever the organism studied; row order is not kept.

Column: 12711_2023_Article_821.pdf-3-Gene
Genes (13): APOB, ASIP, BMAL1, BMP2, GHR, IFNAR2, IL2RB, MSTN, PDIA4, PYGM, TP53, TRPM1, VRTN
